Paper: PMC8249119
Source: Rummagene, which extracts columns of genes from supplementary tables. Genes are given as human symbols even where the study used another organism, and not in the table's order.

Column: ECAM2021-9913952.nxml--Targets
Caption: MET, CDK2, PIK3CA, KDR, BCL2, MCL1, RAF1, RXRA, KIT, PIK3CB, PPARG, PIK3R1, and PLK1 (**Table 3**)  Network topology analysis of key targets (top 20 of degree)ESR1ESR2HSP90AA1FLT1CCNB1CDK1EGFRMETCDK2PIK3CAKDRBCL2MCL1RAF1RXRAKITPIK3CBPPARGPIK3R1PLK1
Genes (20): BCL2, CCNB1, CDK1, CDK2, EGFR, ESR1, ESR2, FLT1, HSP90AA1, KDR, KIT, MCL1, MET, PIK3CA, PIK3CB, PIK3R1, PLK1, PPARG, RAF1, RXRA
